Paper: PMC13041683
Source: Rummagene, which extracts columns of genes from supplementary tables. Genes are given as human symbols even where the study used another organism, and not in the table's order.

Column: jciinsight-11-200727-s211.xlsx-3I_VENNS_AH_ASH-4149_common_elements_in_AH_ASH_DEG_and_AH_ASH_DSD
Genes (2136): A4GALT, AADAT, ABCA12, ABCC11, ABCC5, ABCC8, ABCC9, ABCG2, ABHD12B, ABHD15, ABLIM3, ACADSB, ACAT2, ACKR1, ACKR3, ACKR5, ACOT1, ACOT13, ACOX2, ACRV1, ACSL4, ACSM2B, ACSM3, ACSM4, ACSS1, ACSS2, ACTA2, ACTB, ACTG2, ACVR1C, ACY3, ADAM19, ADAM28, ADAM32, ADAM33, ADAM9, ADAMDEC1, ADAMTS1, ADAMTS12, ADAMTS13, ADAMTS2, ADAMTS4, ADAMTS9, ADCY1, ADCY10, ADCY8, ADCYAP1, ADCYAP1R1, ADGRA2, ADGRA3, ADGRB2, ADGRG1, ADGRG7, ADGRV1, ADH1A, ADH1B, ADH1C, ADH4, ADH6, ADH7, ADIRF, ADM5, ADORA1, ADORA3, ADRA1A, ADRA2A, ADRA2B, ADRB2, AEBP1, AFAP1, AFM, AFP, AGBL2, AGL, AGMO, AGPAT4, AGRN, AGXT2, AHNAK2, AK8, AKAP7, AKR1B1, AKR1B10, AKR1B15, AKR1C4, AKR1C8, AKR1D1, ALAD, ALB, ALDH1A3, ALDH1B1, ALDH1L1, ALDH1L2, ALDH2, ALDH7A1, ALDOA, ALDOB, ALDOC, ALKAL1, ALKAL2, ALOX15B, ALOX5AP, ALPK3, AMACR, AMBP, AMHR2, AMN, AMT, ANGPT1, ANGPTL6, ANKDD1B, ANKRD1, ANKRD18A, ANKRD18B, ANKRD2, ANKRD33, ANKRD35, ANKRD36C, ANKRD55, ANO1, ANO2, ANO4, ANOS1, ANTXR1, ANXA1, ANXA10, ANXA11, ANXA2, ANXA3, ANXA4, ANXA5, ANXA8, ANXA8L1, ANXA9, AOC1, AP1M2, AP1S3, AP3B2, APCDD1, APH1B, APLP1, APOA1, APOA4, APOBEC3H, APOC1, APOC4, APOD, APOH, APOLD1, AQP1, AQP11, AR, AREG, ARFGEF3, ARHGAP20, ARHGAP22, ARHGAP40, ARHGEF17, ARHGEF3, ARID3C, ARL14, ARL4C, ARL4D, ARL9, ARMC3, ARMC9, ARPC1B, ARRDC2, ARRDC3, ART3, ASAP1, ASB18, ASB4, ASB9, ASIC2, ASPA, ASPDH, ASPHD1, ATF7IP2, ATL1, ATOH7, ATP10A, ATP10B, ATP11C, ATP13A4, ATP13A5, ATP1A1, ATP1B3, ATP23, ATP2C2, ATP8A2, ATP8B2, ATP8B3, ATRNL1, AVP, AVPR1A, AZU1, B3GALNT1, B3GALT5, B3GAT1, B3GNT3, B3GNT5, B4GALNT3, BACE2, BAIAP2L2, BAMBI, BARX2, BATF, BBOX1, BCHE, BCL2, BCL2L1, BCL2L10, BDH1, BDKRB1, BDKRB2, BEX2, BHLHE22, BHMT, BICC1, BICD1, BICDL1, BICDL2, BIK, BIRC3, BIRC7, BMAL2, BMP10, BMPER, BOC, BPHL, BPI, BRIP1, BTG2, C10orf62, C10orf67, C10orf90, C11orf71, C11orf91, C11orf96, C12orf75, C14orf180, C1GALT1C1L, C1QTNF5, C1QTNF9B, C1orf116, C1orf198, C1orf21, C1orf53, C2CD4A, C2orf42, C3orf22, C3orf52, C5AR2, C5orf46, C6orf132, C7, C8orf82, C8orf88, C9orf43, CA12, CA14, CA2, CA8, CA9, CACNA1C, CACNA1F, CACNA2D1, CACNG4, CADPS, CALB2, CALCA, CALML3, CALML4, CAMK2B, CAMK2N2, CAMK4, CAP2, CAPG, CAPN11, CAPN2, CAPN5, CAPN6, CAPNS1, CARMIL1, CARMIL3, CASTOR2, CAT, CATSPERB, CAVIN1, CBFA2T3, CBLN4, CBR3, CBS, CCDC102B, CCDC141, CCDC150, CCDC152, CCDC160, CCDC169, CCDC184, CCDC196, CCDC60, CCDC70, CCDC73, CCDC74B, CCDC8, CCDC80, CCDC9B, CCL11, CCL18, CCL2, CCL20, CCL24, CCL28, CCM2L, CCN1, CCN2, CCN4, CCN5, CCN6, CCNB3, CCND3, CCR6, CCT6B, CD109, CD151, CD177, CD200, CD24, CD248, CD34, CD44, CD59, CD5L, CD63, CD93, CDC14C, CDC20B, CDC42SE1, CDCP1, CDH11, CDH23, CDH6, CDKN1A, CDKN2A, CDKN2B, CDNF, CDO1, CDR2L, CDS1, CEMIP, CEP295NL, CERCAM, CES3, CES5A, CETP, CFAP119, CFAP221, CFAP300, CFAP45, CFAP57, CFAP61, CFAP68, CFAP96, CFHR2, CFHR3, CFHR4, CFHR5, CFP, CFTR, CH25H, CHAD, CHGB, CHI3L1, CHRDL1, CHRDL2, CHRFAM7A, CHRNA1, CHRNA4, CHRNA7, CHST13, CHST3, CHST4, CHSY1, CIDEC, CIMAP1C, CIMAP3, CKMT1A, CLCF1, CLDN10, CLDN11, CLDN14, CLDN2, CLDN4, CLDN8, CLEC1B, CLEC3B, CLEC4D, CLEC4G, CLEC4M, CLEC5A, CLHC1, CLIC6, CLIP2, CLIP4, CLMB, CLMP, CLRN1, CLSTN2, CLTRN, CLYBL, CMBL, CMTM8, CNDP1, CNGA1, CNKSR1, CNN1, CNN2, CNTFR, CNTNAP3B, CNTNAP4, COBLL1, COL11A1, COL14A1, COL15A1, COL16A1, COL17A1, COL1A1, COL1A2, COL26A1, COL3A1, COL4A1, COL4A2, COL4A3, COL4A4, COL5A1, COL5A2, COL6A1, COL6A2, COL6A3, COL8A1, COL9A3, COLEC12, COMP, COQ10A, CORO7-PAM16, COX4I2, COX6A2, COXFA4L3, CPA4, CPEB1, CPEB3, CPNE6, CPNE7, CPXM1, CPXM2, CPZ, CR1L, CRACD, CRACDL, CREB3L1, CREB5, CRHBP, CRIM1, CRIP1, CRISPLD2, CRLF1, CRP, CRPPA, CRYAB, CRYBG2, CSGALNACT1, CSMD2, CSRNP1, CST2, CSTA, CTAGE4, CTAGE6, CTAGE9, CTHRC1, CTNNA2, CTNNA3, CTPS1, CTSA, CTSE, CWH43, CXCL1, CXCL14, CXCL17, CXCL5, CXCL6, CXCL8, CXCR4, CXorf66, CYBRD1, CYP19A1, CYP1A1, CYP1A2, CYP1B1, CYP26A1, CYP27A1, CYP2A13, CYP2A7, CYP2C19, CYP2C8, CYP2C9, CYP2D7, CYP2E1, CYP2J2, CYP2S1, CYP39A1, CYP3A4, CYP3A43, CYP4A11, CYP4A22, CYP4F12, CYP4F2, CYP4F22, CYP51A1, CYP7A1, CYTL1, DAB2, DACT1, DAGLA, DAO, DAPK2, DBH, DBN1, DBP, DBT, DCAF11, DCC, DCDC2, DCHS2, DCLK1, DCLK2, DCLK3, DCX, DCXR, DDC, DDI1, DEFB1, DES, DGAT2, DGKH, DHFR, DHRS2, DHRS4, DHRS4L2, DIO1, DIO2, DIPK2B, DIRAS2, DIRAS3, DKK1, DKK3, DLEC1, DLGAP1, DLGAP2, DMBT1, DMGDH, DMKN, DNAAF4, DNAAF9, DNAH2, DNAH5, DNAH6, DNAH7, DNAH9, DNAJC12, DNAJC25, DNAJC6, DNASE1L3, DNMT3L, DOK5, DPEP1, DPF3, DPY19L2, DPYS, DPYSL3, DQX1, DRC11, DRC2, DRD1, DSC3, DSG1, DSG2, DSG4, DSPP, DTNA, DUOX2, DUSP4, DYNC2H1, DYNLT2B, DYNLT5, DZIP1L, E2F3, EBP, ECEL1, ECM1, EDA2R, EDAR, EDIL3, EDN1, EEIG2, EFEMP1, EFHD1, EFNA5, EGF, EGFLAM, EGLN3, EGR1, EHD2, EHD3, EHD4, EHF, EHHADH, EIF5AL1, ELAPOR2, ELF3, ELFN1, ELMOD1, ELN, ELOVL6, ELOVL7, EMP1, EMX1, ENAH, ENDOD1, ENHO, ENO3, ENOX1, ENPP1, ENPP3, ENPP5, ENTPD1, ENTPD8, ENTREP1, EPCAM, EPHA10, EPHA3, EPHB2, EPHB6, EPHX1, EPHX2, EPHX3, EPS8L1, EPS8L3, EREG, ERP27, ESM1, ESPNL, ESR1, ESRP1, ETFBKMT, ETNK2, ETNPPL, ETV4, EVPLL, EXPH5, EXTL1, F13A1, F13B, F2R, F2RL1, F2RL3, F3, F7, F9, FA2H, FABP2, FADS3, FADS6, FAIM, FAM117A, FAM135B, FAM13A, FAM149A, FAM151A, FAM162A, FAM162B, FAM167A, FAM177B, FAM184A, FAM227A, FAM241B, FAM3B, FAM53A, FAM81A, FAM9B, FANCC, FANK1, FAP, FAT1, FAXC, FAXDC2, FBLIM1, FBLN1, FBLN2, FBLN5, FBN1, FCGR1A, FCGR2A, FCGR2C, FCHSD1, FCN2, FCN3, FCRLA, FETUB, FGF1, FGF13, FGF19, FGF23, FGF7, FGFBP2, FHAD1, FHDC1, FHL2, FHL3, FIBIN, FILIP1L, FITM1, FJX1, FKBP10, FKBP5, FLNA, FLRT2, FMC1, FMC1-LUC7L2, FMN1, FMNL2, FMNL3, FMO1, FMO3, FMO4, FMO5, FMOD, FNDC1, FNDC10, FNDC3B, FNIP2, FOLH1, FOS, FOSL1, FOSL2, FOXC1, FOXC2, FOXF2, FOXJ1, FOXL1, FOXP3, FOXQ1, FOXS1, FRMD6, FRMPD2, FRRS1, FRZB, FSTL1, FSTL3, FSTL4, FTCD, FTCDNL1, FUT2, FUT4, FXYD1, FXYD2, FXYD5, FZD2, GABRB2, GABRD, GABRE, GABRP, GAD1, GAL, GAL3ST4, GALNT15, GALNT17, GALNT5, GALNT6, GALNTL6, GAP43, GAS1, GAS2, GAS7, GASK1A, GATM, GBA3, GBGT1, GBP7, GCAT, GCHFR, GCK, GCNT3, GCNT4, GDF15, GDF2, GDNF, GDPD3, GEM, GFI1B, GFPT2, GFRA1, GGACT, GGT6, GHRHR, GIPC2, GIPR, GJA1, GJC1, GJC3, GJD3, GLDN, GLIPR2, GLIS3, GLS, GLS2, GLYAT, GLYATL3, GNAO1, GNAT1, GNAZ, GNE, GNMT, GOLGA6A, GOLGA6B, GOLGA6C, GOLGA6D, GOLGA6L10, GOLGA7B, GOLM1, GOT1, GP1BB, GPAM, GPC3, GPC4, GPC5, GPD1, GPER1, GPNMB, GPR150, GPR176, GPR25, GPR63, GPR78, GPR87, GPR88, GPRC5B, GPRIN1, GPRIN2, GPRIN3, GPSM1, GPX3, GPX7, GPX8, GRAMD1B, GREM1, GRIK4, GRIN2B, GRPR, GSDMC, GSN, GSTA1, GSTA2, GSTP1, GSTZ1, GUCA2B, GULP1, GXYLT2, GYPE, GYS2, H1-6, H4C12, HAAO, HAO2, HAPLN3, HAS2, HAVCR1, HBEGF, HCAR1, HCLS1, HCN3, HCN4, HDAC7, HEATR4, HEPACAM, HEPH, HEPN1, HES2, HES4, HEXIM2, HEYL, HFE, HGFAC, HIF1A, HIF3A, HJV, HK1, HKDC1, HLA-A, HMGCS2, HMGN5, HOGA1, HOPX, HORMAD2, HOXD3, HOXD8, HPGD, HPR, HS3ST1, HS3ST2, HS3ST3A1, HS6ST2, HSD11B1L, HSD17B13, HSD17B14, HSD17B6, HSD17B8, HSD3B1, HSPA12A, HSPA2, HSPA6, HSPB1, HSPB6, HSPB8, HSPB9, HSPG2, HTRA3, HTRA4, HYOU1, ICA1L, ICAM1, ID4, IDNK, IDO2, IER3, IER5L, IFI27L2, IFNGR1, IFT80, IGDCC4, IGF2BP2, IGFALS, IGFBP1, IGFBP5, IGFBP7, IGFN1, IGSF11, IGSF3, IGSF9, IGSF9B, IHH, IKBKE, IL13RA2, IL15RA, IL17RC, IL18, IL1RAP, IL1RAPL2, IL20RB, IL27, IL27RA, IL31RA, IL32, IL33R, IL6, IL6R, IL7R, IMPDH1, INAVA, INHBC, INMT, INSL3, INTS6L, IQANK1, IQCJ-SCHIP1, IQGAP3, IRAG1, IRAK3, ISL1, ISL2, ISM1, ITGA2, ITGA3, ITGA6, ITGAV, ITGB1, ITGB4, ITGB5, ITGB6, ITGB8, ITGBL1, ITIH5, ITLN1, ITPR3, IYD, JAG1, JAK3, JAKMIP2, JHY, JPH1, JUN, JUNB, KANK4, KCND2, KCNE2, KCNE4, KCNE5, KCNF1, KCNG1, KCNJ10, KCNJ15, KCNJ16, KCNJ3, KCNK15, KCNK17, KCNMA1, KCNN2, KCNQ3, KCNS3, KCTD12, KCTD17, KDM4E, KEL, KHK, KIAA1549, KIAA2012, KIF19, KIF21B, KIF25, KIF26B, KIF5A, KIRREL1, KLB, KLC3, KLF12, KLF5, KLF6, KLHDC8A, KLHL29, KLHL30, KLHL32, KLHL6, KLK10, KLK11, KLKB1, KLRC2, KLRF1, KNDC1, KRT17, KRT18, KRT19, KRT20, KRT23, KRT39, KRT5, KRT6B, KRT7, KRT8, KRT80, KRT81, KRT83, KRT86, KSR1, L2HGDH, LAG3, LAIR1, LAMA2, LAMA3, LAMA4, LAMB1, LAMC2, LAMC3, LAMP5, LAYN, LBH, LCAT, LCN10, LCN2, LCP2, LCT, LDB3, LDLRAD1, LDOC1, LEF1, LGALS3, LGI1, LGSN, LHCGR, LHFPL1, LHFPL6, LHX6, LHX9, LIF, LILRA4, LIME1, LIMK2, LIMS3, LINGO2, LINGO3, LINGO4, LIPC, LIPH, LIPJ, LMCD1, LMOD1, LNP1, LOC102723407, LOX, LOXL1, LOXL2, LOXL4, LPA, LPAR1, LPAR2, LPAR3, LPAR4, LPCAT1, LRAT, LRP10, LRRC1, LRRC28, LRRC3, LRRC31, LRRC32, LRRC55, LRRIQ1, LRRTM3, LRRTM4, LRTM3, LTA, LTBP2, LUM, LXN, LYPD1, LYPD6B, LYVE1, LYZ, M1AP, MAB21L4, MACC1, MAFF, MAGED4, MAGED4B, MAJIN, MALRD1, MAMDC4, MAML2, MANF, MAP1A, MAP1B, MAP2, MAP2K6, MAP3K8, MAP9, MAPK10, MAPK15, MAPK8IP1, MARCKS, MARCO, MARK1, MARVELD1, MAST1, MATN2, MATN3, MBOAT4, MCAM, MCEMP1, MCF2L2, MCOLN2, MCOLN3, MDFI, MDK, MDN1, MEF2C, MEGF10, MEGF6, MEIOB, MELTF, MEOX1, MEP1B, MEX3B, MFAP2, MFAP3L, MFAP4, MFGE8, MFSD2A, MFSD6, MGAT5, MGMT, MGP, MICAL1, MILR1, MLF1, MLLT11, MLLT3, MLXIPL, MMAB, MMACHC, MME, MMP10, MMP11, MMP12, MMP14, MMP19, MMP2, MMP3, MMP7, MMP9, MMUT, MN1, MNMIP1, MNX1, MOB3B, MOGAT1, MOGAT2, MOXD1, MPDZ, MPLKIP, MPND, MPP3, MRAP2, MRO, MROH2A, MROH7, MROH8, MS4A14, MSC, MSN, MSRB3, MST1R, MTCL1, MTCL3, MTHFD2, MTHFS, MTMR11, MUC1, MUC13, MUC5B, MUC6, MVP, MX1, MXRA8, MYC, MYCBPAP, MYCL, MYCN, MYEF2, MYH11, MYH15, MYH9, MYL12A, MYL4, MYL9, MYO16, MYO18B, MYO3A, MYO7B, MYOCD, MYOF, MYOM2, MYOZ1, MYOZ2, MYRF, MYRFL, NABP1, NACA2, NACAD, NALCN, NALF2, NAP1L1, NAT1, NAT2, NAV1, NAV2, NAV3, NBEA, NCAM1, NCAM2, NCDN, NCF2, NCK2, NCMAP, NCR3LG1, NDST3, NECAB2, NECTIN4, NEDD9, NEFL, NES, NEU4, NEURL2, NEURL3, NEUROD6, NFASC, NFATC4, NFKB2, NHERF2, NHERF4, NIBAN1, NICOL1, NIPAL1, NKAIN3, NLRP14, NMRK1, NNMT, NOL4, NOTCH3, NOVA1, NOX4, NPIPA7, NPIPB6, NPIPB9, NPNT, NPTX2, NPTXR, NPW, NQO1, NR1D1, NR1I3, NR4A1, NREP, NRG2, NRGN, NRK, NRSN1, NT5DC2, NTF3, NTHL1, NTM, NTRK1, NTS, NUAK2, NUDT6, NUPR1, NXPE4, OAT, OCA2, ODF2L, OGN, OIT3, OLAH, OLFM1, OLFM4, OLFML2A, OLFML2B, OLR1, OR10A4, OR10J5, OR2A1, OR2A14, OR2A2, OR2A7, OR2AG1, OR2C1, OR2D2, OR2D3, OR2I1, OR51E1, OR52K1, OR56B4, ORAI2, OSBPL3, OSBPL6, OSMR, OSR1, OTOGL, OVGP1, OVOL2, OXCT1, OXER1, OXT, OXTR, P2RY1, P2RY8, PABPC4L, PACS1, PACSIN3, PADI2, PAGE4, PAIP2B, PAK6, PALD1, PALLD, PANK1, PAPLN, PAPOLB, PAPPA, PAQR4, PAQR5, PARM1, PARP8, PBLD, PBOV1, PBX4, PCBP3, PCDH17, PCDHA6, PCDHA9, PCLO, PCNX2, PCOLCE2, PCP4L1, PCSK1, PCSK1N, PCSK5, PCYOX1L, PDE11A, PDE1A, PDE1C, PDE3A, PDGFA, PDGFD, PDGFRA, PDGFRB, PDLIM3, PDLIM4, PDLIM7, PDP1, PDPN, PDZK1IP1, PEBP4, PECR, PEMT, PERM1, PEX11A, PEX11G, PF4V1, PFKP, PGA3, PGA4, PGAM4, PGLYRP2, PHEX, PHGDH, PHLDA1, PHLDA2, PHLDB1, PHLPP1, PHYH, PI15, PIEZO1, PIP5KL1, PIRT, PIWIL4, PKDCC, PKHD1, PKLR, PKM, PKP1, PLA2G1B, PLA2G2A, PLAAT5, PLAC8, PLAU, PLAUR, PLB1, PLCB4, PLCXD2, PLCXD3, PLEKHB1, PLEKHD1, PLEKHN1, PLIN1, PLK3, PLOD2, PLP2, PLPP2, PLSCR1, PLSCR2, PLTP, PLVAP, PLXNA3, PMEL, PMEPA1, PMP22, PNLDC1, PNMA1, PNMA2, PNPLA3, PODN, PODXL, POF1B, PON1, POSTN, POU2AF3, POU4F1, PPP1R13L, PPP1R14A, PPP1R14C, PPP1R15A, PPP1R1A, PPP1R1C, PPP1R36, PPP1R3C, PPP2R2C, PPP4R4, PRAG1, PRAMEF10, PRAMEF15, PRAMEF33, PRAMEF4, PRAMEF8, PRB1, PRDM1, PRDM16, PRELID3A, PRKAA2, PRKAG3, PRKD1, PRLR, PROM1, PROM2, PROZ, PRR15, PRR16, PRR7, PRRG4, PRSS1, PRSS16, PRSS22, PRSS23, PRTG, PSAT1, PSG4, PSG6, PSG8, PSG9, PSORS1C1, PTGDR2, PTGDS, PTGFR, PTGFRN, PTGIR, PTGS2, PTHLH, PTK7, PTP4A3, PTPN12, PTPN13, PTPN14, PTPRZ1, PTX3, PVALB, PVRIG, PWWP3B, PXMP2, PYGO1, QRFPR, RAB11FIP1, RAB25, RAB26, RAB3B, RAB3C, RAB40A, RAB44, RAB7B, RAB9B, RAC3, RAD51AP2, RAI2, RAMACL, RANBP3L, RAP1GAP, RAPGEF5, RAPGEFL1, RAPH1, RARRES1, RASD1, RASEF, RASGRF1, RASGRF2, RASL10A, RASL11B, RBM24, RBP2, RBP5, RCAN2, RD3L, RDH16, REG4, RELB, RERG, RET, RFLNA, RGCC, RGMA, RGN, RGPD3, RGS1, RGS11, RGS4, RGS9, RHBDF2, RHBG, RHO, RHOH, RHOV, RIMKLB, RIMS1, RIMS4, RLN2, RNASE1, RNASE13, RND2, RND3, RNF182, RNF186, RNF24, ROBO1, ROR2, RORC, RPA3, RPEL1, RPS10-NUDT3, RPSA2, RRAD, RSPH1, RTL4, RTN4RL2, RUMY4, RUNDC3B, RUNX1, RUNX2, RYR2, S100A10, S100A11, S100A3, S100A6, S100P, S1PR2, SAA1, SAA2, SAA2-SAA4, SACK1D, SACK1E, SAMD13, SARDH, SAXO4, SBSPON, SC5D, SCARA5, SCARF2, SCD5, SCEL, SCG2, SCG5, SCML4, SCN2A, SCN7A, SCRN1, SCTR, SDC2, SDCBP2, SEC14L2, SEC14L3, SEC14L6, SEL1L3, SELENOM, SEMA3B, SEMA3C, SEMA3E, SEMA3G, SEMA7A, SERINC2, SERPINA5, SERPINB2, SERPINB8, SERPIND1, SERPINE1, SERPINE2, SERPINH1, SERTM2, SETD9, SEZ6L2, SFN, SFRP5, SFT2D3, SFXN3, SFXN5, SGIP1, SGPP2, SH2D1B, SH2D5, SH3BGRL3, SH3PXD2B, SH3RF2, SH3RF3, SHC1, SHD, SHISA2, SHISA3, SHISA9, SHISAL2A, SIGLEC11, SIGLEC12, SIGLEC8, SIK1, SINHCAF, SIX1, SKAP1, SKIDA1, SLAMF8, SLAMF9, SLC10A1, SLC10A5, SLC11A1, SLC12A2, SLC13A2, SLC13A5, SLC16A10, SLC16A11, SLC16A2, SLC17A2, SLC17A8, SLC18A1, SLC1A2, SLC1A3, SLC1A7, SLC22A1, SLC22A10, SLC22A15, SLC22A24, SLC22A25, SLC22A31, SLC22A9, SLC23A1, SLC25A10, SLC25A24, SLC25A34, SLC25A36, SLC25A48, SLC26A4, SLC27A5, SLC28A3, SLC2A4, SLC2A4RG, SLC30A10, SLC30A2, SLC30A3, SLC30A4-AS1, SLC34A1, SLC34A2, SLC35C1, SLC35F2, SLC35F3, SLC35F6, SLC37A1, SLC38A1, SLC38A2, SLC38A4, SLC39A5, SLC39A8, SLC3A1, SLC44A3, SLC44A4, SLC45A1, SLC45A2, SLC45A3, SLC47A1, SLC4A11, SLC4A3, SLC4A7, SLC51A, SLC51B, SLC52A3, SLC5A1, SLC6A1, SLC6A11, SLC6A12, SLC6A13, SLC6A2, SLC6A6, SLC7A1, SLC7A11, SLC7A6, SLC9C1, SLC9D1, SLCO1B1, SLCO1B3, SLCO2A1, SLCO4A1, SLCO4C1, SLFN11, SLFN12, SLFN13, SLIT2, SLIT3, SLITRK3, SLITRK6, SMCO2, SMIM1, SMIM10, SMIM19, SMIM22, SMIM3, SMIM9, SMLR1, SMO, SMOC2, SMOX, SMPDL3B, SNAI1, SNAP25, SNCG, SNTG1, SOBP, SOCS1, SOCS3, SOD2, SOD3, SORD, SOWAHB, SOX4, SOX5, SOX8, SOX9, SPA17, SPARC, SPARCL1, SPATA25, SPATA31E1, SPATA31H1, SPATA9, SPATC1L, SPECC1, SPEF1, SPHK1, SPHK2, SPIC, SPINT1, SPMIP3, SPOCK1, SPON1, SPON2, SPP1, SPP2, SPRED3, SPRY1, SPRY4, SPSB1, SPTA1, SPTBN2, SPX, SQSTM1, SRD5A1, SRD5A2, SRGAP1, SRPX2, SRRM3, SSC5D, SSPN, SSTR1, SSUH2, ST14, ST6GALNAC4, ST6GALNAC5, ST8SIA3, STAB1, STAB2, STAMBPL1, STARD4, STC1, STC2, STEAP1B, STK17B, STK33, STK39, STKLD1, STMN2, STMN3, STON1, SUGCT, SULF1, SULF2, SULT1A2, SULT1C2, SULT1C4, SULT1E1, SULT2B1, SULT4A1, SUSD2, SVEP1, SVOP, SYCE1L, SYNDIG1, SYNE3, SYNGAP1, SYNPO2, SYT10, SYT13, SYT3, SYT7, TAAR1, TACSTD2, TADA1, TAF1L, TAF4B, TAFA5, TAGLN, TAGLN2, TANC2, TAX1BP3, TBC1D3D, TBX1, TBX18, TC2N, TCAF2, TCEA3, TCEAL9, TCP10L, TCP11, TEAD2, TEAD4, TECTB, TEDC1, TEF, TEKT2, TENM1, TENM2, TERB2, TESC, TEX30, TEX9, TF, TFAP2C, TFF3, TGFA, TGFB2, TGFB3, TGFBI, TGFBR3L, TGM2, TGM3, TH, THBD, THBS1, THBS2, THNSL1, THRSP, THY1, TIMP1, TIMP2, TIMP4, TINAG, TIPE1, TIPE3, TKFC, TLCD5, TLN1, TM4SF1, TM4SF19, TM4SF5, TM6SF2, TM7SF2, TMC3, TMC5, TMC7, TMED6, TMEM119, TMEM130, TMEM132A, TMEM156, TMEM158, TMEM163, TMEM164, TMEM165, TMEM171, TMEM178B, TMEM200A, TMEM217, TMEM220, TMEM238L, TMEM38A, TMEM45A, TMEM51, TMEM52, TMEM52B, TMEM59L, TMEM61, TMEM92, TMEM97, TMIE, TMOD2, TMPRSS13, TMPRSS2, TMPRSS3, TMPRSS6, TMPRSS9, TMSB10, TMSB4X, TMTC2, TNC, TNFAIP2, TNFAIP8, TNFRSF10C, TNFRSF12A, TNFRSF19, TNFRSF21, TNFSF10, TNFSF11, TNFSF12-TNFSF13, TNFSF14, TNFSF15, TNNI1, TPBG, TPM1, TPM2, TPM4, TPPP2, TPPP3, TPSAB1, TPSB2, TRAF5, TRAM1L1, TREH, TREML1, TRIM31, TRIM45, TRIM54, TRMT9B, TRNP1, TRPC1, TRPC5, TRPM8, TRPV5, TRPV6, TSHZ3, TSLP, TSPAN15, TSPAN2, TSPAN33, TSPAN7, TSSK1B, TTC36, TTC39A, TTC6, TTC9, TTLL2, TTPA, TTPAL, TTR, TUBA1A, TUBB3, TUSC3, TWIST1, TWIST2, TXNIP, TXNRD1, TXNRD3, UBALD2, UBD, UBE2QL1, UCHL1, UGT1A3, UGT2A1, UGT2B17, UGT2B7, ULBP2, ULBP3, UNC13A, UNC5C, UNC79, UNC93A, UPB1, UROC1, USH1C, USH2A, USP30, VANGL2, VCAN, VDR, VEPH1, VGLL3, VIM, VIPR1, VMP1, VNN2, VPS37D, VSIG1, VSIG10L, VSIG2, VSNL1, VTCN1, VWCE, VWF, VXN, WDR13, WFDC2, WIPF3, WNK2, WNT10A, WNT10B, WNT2, WNT2B, WNT5B, WSB1, WWC1, XDH, XG, XPNPEP2, YBX2, YBX3, YWHAZ, ZC2HC1A, ZC3H11B, ZC3H12A, ZC3HAV1L, ZFP1, ZFP36, ZG16, ZG16B, ZGPAT, ZMAT4, ZMYND12, ZNF208, ZNF365, ZNF385B, ZNF391, ZNF43, ZNF439, ZNF454, ZNF532, ZNF540, ZNF541, ZNF578, ZNF683, ZNF703, ZNF711, ZNF730, ZNF738, ZNF85, ZPLD1, ZSCAN1, ZSWIM4, ZYG11A
